Paper: PMC10818665
Source: Rummagene, which extracts columns of genes from supplementary tables. Genes are given as human symbols even where the study used another organism, and not in the table's order.

Column: viruses-16-00074.nxml-Table_1-Genes
Genes (8): GBP2, IFI44, IFI44L, IFI6, IFIH1, IFIT2, IRF1, ISG20
